Paper: PMC8922525
Source: Rummagene, which extracts columns of genes from supplementary tables. Genes are given as human symbols even where the study used another organism, and not in the table's order.

Column: CLC-45-265.nxml--Assay
Caption: t‐test, uncorrected for false discovery, were different between patients taking furosemide versus torsemide (Table **3**)  Differences in proteins between torsemide and furosemideSCGB3A2CXCL9CST5PLCGal‐3CCL28CCL15CCL25TGF‐alphaTIMP4FGF‐5CSF‐1TNFVEGFAIL33IL‐15RASPON1MCP‐3U‐PARCCL23TFF3FABP4CXCL16FASNotch 3LIF‐RCX3CL1PI3IL8LTBRTNFRSF10CKLK6CDCP1SLAMF1OPNMCP‐2IL‐17CARTNIGFBP‐2TFPI
Genes (28): ARTN CCL15 CCL23 CCL25 CCL28 CDCP1 CST5 CX3CL1 CXCL16 CXCL8 CXCL9 FABP4 FAS HSPG2 IL33 KLK6 LTBR PI3 SCGB3A2 SLAMF1 SPON1 SPP1 TFF3 TFPI TIMP4 TNF TNFRSF10C VEGFA
